Paper: PMC6501879
Source: Rummagene, which extracts columns of genes from supplementary tables. Genes are given as human symbols even where the study used another organism, and not in the table's order.

Column: msz023.nxml--7-Mer
Genes (6): MPG SERPINA1 ATM TSHZ1 GGT1 AGT
